Paper: PMC3916072
Gene lists read by software from the paper's tables and supplementary files (Rummagene). Names were converted to human gene symbols, whatever the organism studied; row order is not kept.

Column: 1476-4598-12-168-S5.xls-Sheet1-Supplementary_Table_2
Caption: from Takara Bio Inc. (Tokyo, Japan). The primer sequences are listed in Additional file **5**  Additional file 5: Table S2Primers used for qRT-PCR  Click here for file
Genes (5): MMP2, GAPDH, PDPN, MMP3, MME
